Source: Rummagene, which extracts columns of genes from supplementary tables. Genes are given as human symbols even where the study used another organism, and not in the table's order.

Genes (30): APOBEC3B, CDKN2A, CLTC, COPS3, DEPDC5, FAF1, FLCN, HSPA13, IL18BP, KLHL9, KLLN, LAMTOR1, MAPK1, MED9, MTAP, NCOR1, NUMA1, PEMT, PIGL, PPIL2, PRR14L, PTEN, PTRH2, PUDP, RNF121, SDF2L1, TTC19, UBE2L3, USP25, ZNF624
Column: pone.0092047.s005.xlsx-Supplementary_Table_4-Unnamed_2
Caption: also not proximal (within 2 MB) to a known tumor suppressor (Complete list in **Table S4**)  Genes that satisfy the three criteria (see article) for a putative new tumor suppressor.(XLSX)  Click here for additional data file

Genes (11): BCOR, BRCA1, CDKN2A, CDKN2C, EP300, MAP2K4, MEN1, NF2, PTEN, RUNX1, SMARCB1
Column: pone.0092047.s005.xlsx-Supplementary_Table_4-Unnamed_13

Genes (100): ABL2, ACVR2A, ADAMTS18, AMER1, APC, ARID1A, ASXL1, ATM, ATRX, B2M, BAP1, BCOR, BIRC6, BRCA1, BRCA2, CD58, CDC73, CDH1, CDK12, CDKN2A, CDKN2C, CEBPA, CIC, CREBBP, CTNNA1, CYLD, DCC, DNM2, DNMT3A, E2F1, E2F2, E2F3, EP300, EZH2, F8, FBXW7, FUBP1, GATA1, GATA3, HNF1A, ING4, IRF6, JAK1, KDM5C, KDM6A, KMT2C, LIG3, MAP2K4, MAST4, MDM2, MEN1, MGA, MLH1, MSH2, MSH6, MYCBP2, MYH2, NF1, NF2, NKX3-1, NOTCH1, NOTCH2, NOTCH3, NPM1, NUP98, PAX5, PBRM1, PHOX2B, PIK3R1, PRDM1, PTCH1, PTEN, RB1, ROBO1, RUNX1, SETD2, SI, SMAD4, SMARCA4, SMARCB1, SOCS1, STAG2, STK11, TAF1L, TEK, TET2, TGFB1, TGFBR2, TNFAIP3, TP53, TSC1, TSC2, TTK, TUSC1, TUSC3, UBR4, VHL, VHLL, WNK2, WT1
Column: pone.0092047.s004.xlsx-Supplementary_Table_3-Unnamed_11
Caption: Copy numbers for these 18,504 genes were compared to gene expression using Pearson’s correlation (**Table S3**)  Correlation between gene expression and copy number for all genes along with the number of cell lines with focal gains or losses.(XLSX)  Click here for additional data file

Paper: PMC3966786
